Gene lists read by software from the paper's tables and supplementary files (Rummagene). Names were converted to human gene symbols, whatever the organism studied; row order is not kept.

Genes (10): ADH1B, ADH1C, CLSTN2, COXFA4L2, CST1, CST2, CYP26B1, HAPLN1, MMP13, OLFM2
Column: fgene-11-00896.nxml--Gene_Symbol
Caption: and mRNAs between osteogenically differentiated OPLL MSCs and HD MSCs, and a total of **2**  Top 10 differentially expressed mRNAs from microarray data (HD vs. OPLL)CST2HAPLN1CLSTN2NDUFA4L2CST1OLFM2CYP26B1ADH1CADH1BMMP13

Genes (11): ADH1B, ADH1C, CLSTN2, COXFA4L2, CST1, CST2, CYP26B1, GAPDH, HAPLN1, MMP13, OLFM2
Column: Table_1.DOCX-1-Gene_Name
Caption: (CT), and magnetic resonance imaging (MRI). Details of the study subjects were presented in **Supplementary Table S1**  Click here for additional data file

Paper: PMC7426401
